Paper: PMC11295551
Source: Rummagene, which extracts columns of genes from supplementary tables. Genes are given as human symbols even where the study used another organism, and not in the table's order.

Column: 40364_2024_Article_612.nxml-Table_2-Gene_name
Genes (11): ATG16L1 CX3CR1 JAK2 IL23R LILRB3 PTPN2 GTF2I NOD2 IL21R STAT3 RUNX3
